Paper: PMC6078963 (part 4 of 7)
Source: Rummagene, which extracts columns of genes from supplementary tables. Genes are given as human symbols even where the study used another organism, and not in the table's order.

Column: 41467_2018_5311_MOESM5_ESM.xlsx-48h_OE_DOWN_Vs_ATAC-Genes
Caption: data from fli:hHLXOE or hlx1MO embryos at 48 hpf (NBT, P ≤ 0.05 and ≥**2**)  Supplementary Data 2
Genes (816): PSMA5, ATP5F1D, CAV2, PLEK, UCP2, GTF2B, URM1, THY1, CCDC167, BLCAP, HAX1, CHAF1A, SF1, SLC25A14, ZC3HC1, TMEM256, SUMF2, SLC35F6, DCTN3, NMRK2, SF3A2, SGK1, GALNT6, GINS2, SURF6, CWC15, NENF, UAP1, POLR3H, PARVG, DPH3, NDUFA5, CBX5, RNF24, SNRNP27, TMEM69, RAMP2, PRDX3, NCF4, PFDN2, PUS7, PITHD1, NAXE, CDC42, LLPH, MOB3A, DTYMK, CHMP2A, FAM76B, PSME2, ETV2, SNRPA1, TIMM10B, SEC61G, NUDT15, SRP54, HARS1, SMIM7, POLB, UTP3, NAA40, EMC8, ACOT13, MRPL39, PHC1, FRS3, PRMT3, RRS1, OCIAD1, GCLM, ISG15, CNPY1, VHL, SS18L2, AKIRIN1, ANP32B, MAGOH, PON2, FUT7, COX7C, POLR2F, CHST11, TRAPPC3, SLC38A6, AMDHD2, FANCL, MED28, HERPUD1, IMP4, NSRP1, RABIF, ATP5MF, POLR1E, YIPF4, HAUS1, CPTP, BDH2, HDDC3, ATP5MG, SRFBP1, NKX2-3, HSPA14, DAB2, EBP, HEATR3, RFC4, DYNLRB1, CKB, SPRYD4, CHRAC1, MTA2, DERA, AK4, CHAC1, RPIA, DRAM1, NIPA2, DDT, FLAD1, TRAF6, MRPS6, TCTA, MED15, TUFM, CENPW, COMMD8, TERB1, UBE2G2, H1-10, RBP5, DDB2, ERO1B, SLC35B1, UBE2E3, SCAMP3, PGD, SELENOK, VPS37A, ALG5, TIMM44, TOMM34, SLC25A33, POLR1C, ALG9, TBC1D22A, TMCO1, PRELID3B, UBE2D2, GLOD5, WDR74, NCBP2, BYSL, NDUFAF2, CCNK, VPS26C, PLPP5, TMEM177, TOMM7, ALYREF, SPCS2, BRK1, DEGS1, KCTD13, RPL7L1, ZMAT2, ECH1, NXT2, HNRNPK, CHIC2, PPIG, SPC24, HTATIP2, SACK1D, ID1, URI1, ZFAND3, DYNLL1, AURKB, NDUFA6, GAR1, NDUFS5, ABHD3, RCC1L, MTX2, SMS, ANAPC5, ASPN, PHAX, SNX5, POLR1F, KPNA3, WDR83, VAMP8, MORF4L1, RABAC1, KTI12, TMEM120A, CHMP3, GTPBP10, MAPK11, CD59, PHF5A, CWF19L2, HBP1, ARL6IP1, LIN52, LYSMD2, BRIX1, PSMA1, COMMD7, MBOAT7, CNPY3, MRPL36, GTF2H5, KPNA2, HMGA1, EXOSC5, SELE, UBA5, TMED3, TRIB3, TTC32, APLN, CAV1, SERF2, NOP58, NDUFB10, NIFK, CKS2, RAC2, SF3B4, COX10, TAF12, CMTM3, AAGAB, UQCRQ, HDAC1, TMEM126A, POLR2H, PBDC1, ROMO1, APIP, PCYT2, MOB4, BLOC1S1, RNASEH2A, HSPB8, RNF25, DPM2, SH3BGRL3, MOB1A, THAP1, RBFOX2, MRPS30, IRF2, PPP2CB, DCN, SSB, CTSD, EXOSC1, HYPK, DBI, GM2A, HAUS6, EPHX1, REL, NEDD8, HK2, MIMS2, UQCRH, WBP2NL, SMIM15, NUDT2, TSLIG1, MST1, CCNYL1, TIPARP, NPM3, SRSF11, LBH, UTP11, GNPDA1, MED20, MAFF, FAM174B, RBBP9, MRPS35, MRPL53, CSTF1, NKIRAS2, NCF1, OSER1, HEY2, OXA1L, VWDE, ERGIC3, PAK1IP1, FDPS, MRPL30, PCID2, TRAM1, EIF4EBP3, SDHAF4, CCNG2, SNRPD1, TP53INP1, VPS29, COQ9, LAMP2, TMEM263, TM4SF18, AIMP1, DRAP1, H3-3A, C1QB, GSTK1, PRDX1, UFC1, FAM3C, TXNDC17, BANF1, LAPTM4A, RPA1, HEBP2, ARHGDIA, COX11, UBXN1, RPF2, MVP, SAP30L, NDUFA7, GMDS, BLNK, CCDC137, RNASEH2C, NRAS, ZFAND6, BCL7A, NIPSNAP3A, UCHL3, PIM2, ARPC2, RFESD, RNF170, C12orf57, FBXL3, COA5, PIGB, TXNDC15, MRPL57, MAT2B, RNF175, LRRC59, MRPL52, NRROS, MAP1LC3B, ATIC, RRP7A, CCDC32, TOX, LYSMD3, ERI1, MED21, ANKRD37, CHKB, IL10RB, CLN8, TCN2, RNF20, OIP5, NOP56, CDV3, ARPC3, SCAMP2, FTSJ3, SRRM1, DTD2, CHP2, METTL16, RAB5C, MFNG, DNAJC2, TBCA, COX6B1, CYB561D2, MRPS21, EXOSC8, PSMD8, PPAT, VMA22, RBM12, BLOC1S6, PSMC6, STOML2, MRPL9, NDUFA2, RSRP1, AS3MT, GNG2, GAS6, UCP3, SEC24C, BCL2L10, TOMM22, LSM5, GFER, FAM168B, DNAL1, LRRC15, MTHFD2, NOL11, HSPB1, PTRH2, EIF4A3, HBZ, PLEKHB2, CMTM7, HEXIM1, OSGEP, CHCHD10, POLA2, ISCA2, SNRNP48, ORC5, FBXO7, CLPTM1, ATP6AP2, PINX1, MRPL28, UXT, SUDS3, ZSWIM7, ZBTB20, MRPS2, EXOSC2, SC5D, COMMD9, VEGFD, RILPL2, TP53INP2, GORAB, ELK3, NOP16, ATP5PF, HEXA, NARS2, CIAPIN1, PET100, CEP20, HYOU1, TMEM39B, COPZ1, RER1, EMC4, PNPO, VAMP5, NOP10, SMNDC1, RIDA, SEC61B, RNF121, EEF1AKMT1, IL13RA2, BUD31, MMGT1, MUS81, ANAPC16, MIF, PLGRKT, IFI30, OSTC, STX12, SCX, ZNF865, EIF2S2, CFAP20, CYB5A, PFKFB3, SLC25A43, ORMDL1, BCAT1, LAMTOR3, UBE2E2, RNF44, NAA50, HEMK2, CYC1, GET1, TPM2, ERG, MAP2K6, GALE, RFC2, ERH, STX18, RPL36, RGS4, MPC2, MMP9, UTP23, ARL5C, ATG12, FHIT, GPATCH11, PSMD13, ZNF503, TIMCC, DCK, DPM1, GSR, FBXO45, ARSA, PPT2, SKAP2, CYBB, SNUPN, NUDC, HGH1, VMA21, BLOC1S3, NUTF2, MOB3C, EMC7, BRMS1, RCHY1, PSMA2, NFATC2IP, MPLKIP, HIRIP3, TFG, TSN, EMC2, HMGN2, SUMO1, IMMP2L, AGTR2, TMX1, MRPS18B, CYP24A1, MYCBP, CYBA, TENT4B, SLC9A7, LAMTOR5, ERRFI1, MCU, G3BP1, ID2, CARHSP1, BCAS2, PCGF6, SRSF9, NPC2, EXOSC7, COMMD3, DUSP5, HSPE1, TMEM254, TMED9, SDF2L1, NDUFB11, MRPS33, BMP4, NDUFB4, DCXR, ATF7IP, SNX12, DRG2, YPEL3, LMAN2, CRYL1, FIS1, PBX4, PEX26, CTSH, NDUFS6, COX6C, SFXN4, UNC50, IFRD1, DCTN5, TMEM229B, SPTSSA, NAA20, XTBD1, RNMT, HIGD1A, RPP14, ATP5F1E, COQ10B, MRPS24, MEIS3, NDUFB2, PON1, WDR18, CNOT9, ABRACL, MPPED2, MCTS1, TIMM17A, BET1, PSMA3, RAB14, VPS4B, LSM4, GEMIN8, CRELD2, ALG12, MRPL27, ZPR1, NUPR1, HSPA5, SURF1, ATP5PO, ACOD1, SLC25A48, ZNF395, LCLAT1, NUP37, LYRM4, TMEM278, APELA, TPST2, PSENEN, ATOSA, PDIA2, C1QC, PSME1, LIN37, TMX4, RABGGTB, PDCD2L, EPC2, RGS2, ZNF703, BAG1, RNF185, BTG1, RASGRP3, COX6A2, ACP6, FDX2, IFITM1, PLIN2, CISD2, PHB1, NCOA5, SNX3, IL21, NAGA, SLC25A11, POLR2C, SERPINF1, MRPS10, ATXN2L, PSPH, NDUFV2, WDR76, LSM1, CDKN3, TMEM9B, RBM22, NOLC1, ARL8A, NOL12, PSMC3IP, SELENOM, DNPH1, NAT9, MAPK1, ZUP1, CCNB3, CYB5R2, NOC4L, SRP9, UTP4, BLVRB, FXN, CBX2, CDK2AP2, MRPL42, CNEP1R1, TP53, PRDX4, ALOX5AP, ZCCHC7, NDUFS2, TLCD2, NUBPL, REEP5, DHX16, GPN3, MFAP4, XKR9, BAG4, PSMD10, BPNT1, RBMX2, MED7, POMP, ATP5MC1, AURKA, ABCB9, BUB3, TRMT112, WDR12, GEMIN7, COMMD1, ILF2, CDK2, TPST1, ELOF1, DSCC1, ORMDL2, COPZ2, SNRPB2, MEN1, SPG21, NUBP2, PWP1, SEC11A, CHAF1B, TMEM33, DIO1, ATP6V0E1, HINT1, THYN1, PYCARD, TK2, NUBP1, TOMM40L, CST3, MEAF6, TMEM107, SRPRB, SZRD1, YJU2, FOXD2, POLR3C, PTRHD1, CD83, LYZ, TRUB2, TXNL4A, EMC9, VBP1, PSMD14, DCUN1D1, ABCF1, AURKAIP1, PTPMT1, ELP5, TMEM203, ATP6V0B, SRP19, HINT2, ZDHHC4, OSTF1, SNRPE, XBP1, ARFRP1, PMPCB, NIPSNAP2, GATD1, MRPL48, WDR4, TMED10, ARPC4, TMA7, TAF9, LITAF, CCNG1, KLF17, PDE7A, GLO1, TOX2, PPIL3, SERINC2, DAP3, VPS26B, SIGMAR1, SNAPC5, RNF111, CLIC2, TAB3, DDX49, SNRPG, ZNF704, ARPC1B, RAD51AP1, DNAJC8, DDX11, PSMD7, CHP1, GET4, CCDC12, MTA3, STYX, INSIG1, NDUFAF1, LMO2, YAF2, TARDBP, PIGQ, AP3S2, NET1, GLRX5, AP2S1, BTG3, PAIP2B, FOXD1, ADD1, TUBB2B, PPP6C, TAF10, PIN4

Column: 41467_2018_5311_MOESM7_ESM.xlsx-Values_K562-Ensembl_Gene_ID
Caption: 5a. In both cell lines, the majority of HLX ChIP-Seq peaks fell in introns (**4**)  Supplementary Data 4
Genes (1814): TTC13, DHRS3, VAMP5, ASTN2, KBTBD2, PAK1, TES, GABRR1, REXO5, IL6R, NDUFAF2, SMAD5, USP47, GPR149, PALS2, MAML2, MERTK, ZCCHC8, CSF1R, JPH3, VPS37A, DOCK2, HS2ST1, MIS18BP1, OSBPL3, AP4S1, L2HGDH, BICRA, HSF5, RTTN, DLGAP4, SLC9C2, GDE1, EPHA4, TTC3, ST6GALNAC1, C1orf141, INO80D, PRXL2C, FRMD4B, ICA1L, DOCK11, DIPK1A, PIWIL4, DOCK9, LRP1B, TESK2, NMS, TBC1D5, WIPF1, AFF3, USP12, ELK4, TTLL4, PINX1, NAA15, SPATA16, CMSS1, CLVS1, ROCK2, DSC1, CSTPP1, AEBP2, DENND1B, STAT5B, KCNA6, UTP18, VPS13D, CALCOCO2, TPM1, SRGAP2, RNF103-CHMP3, GMDS, FSTL4, RNF220, RAP1A, DPY19L1, MAP3K7, TSPAN7, CLCA2, ARHGAP6, PHTF2, FOXJ2, COL5A3, RBM18, OSBPL8, MAML1, LIMA1, MYCBP2, PTPRR, FAM110B, AFF1, USP24, MBOAT4, TTLL11, ADD3, MAPRE2, IQGAP2, SNX5, AAK1, TRDN, CMBL, PTAFR, LIG3, PIAS2, TRPC7, GNB1, NEGR1, ANKRD6, TRIM71, INSM2, EPAS1, EIF4E, PKHD1L1, MSN, PDK1, SMC6, MRPS28, KCNAB2, TXNDC11, TNFRSF19, CRIM1, ITGAM, IRF6, PKN2, TCF12, CEMIP2, GPR19, BABAM2, TRIM6-TRIM34, SZT2, GOLGA5, DLGAP1, PIGN, SLC14A2, EFCAB5, MTHFD1L, NCK1, RAP1GDS1, PTRH2, DESI1, TYW1B, CRYBG1, SLC71A2, HIBCH, RTN4IP1, ZNF552, LOXHD1, SGPL1, WDR26, RFFL, SIK3, VSIG4, LPCAT2, ZBTB20, DSCAML1, CNTRL, ETF1, BRSK2, BIN3, S100A7A, NT5DC3, TTLL9, OBI1, PCYT1A, R3HCC1L, ATP11A, GRIA4, DMTF1, VCPIP1, PDE6A, PHKB, MAP3K4, DEPDC5, GMEB1, PEBP4, SBK1, NBPF8, CERS6, MLLT3, RGS20, PHACTR4, ATP11B, HDHD5, UGT2A1, GXYLT2, LDAH, DIP2B, SCOC, CSE1L, ZC3HC1, RNF10, BBX, TMEM212, PRKCE, HEMGN, ZNF800, LOC127814297, HMCN2, BAZ2B, SHQ1, NCAM2, ARID1A, RBM20, NBPF20, ITSN1, SENP7, FYN, SAMSN1, PTPN1, ZSWIM5, ANKRD33B, ELMO1, TMCO4, GLIPR1L1, CD28, LEPROTL1, ALDH18A1, GOLGA4, ZFC3H1, ERI3, TUSC3, BPNT2, TAF1, CELF4, IL1RAPL1, FRAS1, NSMCE2, ACOX2, TWSG1, RBFOX3, ERP44, SLC15A2, BPTF, FILIP1L, SYCP2, GMPS, MNAT1, LINGO2, TOR1AIP1, RICTOR, STARD9, RASA3, STK32B, RASA1, COQ2, VSNL1, THG1L, NBPF10, CDC14A, LEF1, PLSCR1, METTL16, SCARB1, MMP24, SLC25A13, RHEX, THAP2, MEMO1, GPR176, AFAP1, KLHL18, MAP4K4, HIP1, GALNT12, ZSCAN23, NAA25, SLIT1, NUDT3, DPY19L4, TMEM131L, ACSM1, IRF2, AKAP9, PIP5K1A, UBE3D, BLTP3A, C2CD3, DNAH3, GRK4, OSBPL6, GAPVD1, CDK19, DCAF5, STRBP, TBC1D22B, CMPK1, FLVCR1, GMCL1, ADGRA3, LIPC, EMILIN2, CD53, SATB2, C6orf89, XPNPEP1, SLC7A2, THADA, ZNF277, MTFR2, SUMO1, NRG1, RECK, CCNJL, UGT2A2, OCIAD1, GPATCH1, MOB1B, VWDE, ENTHD1, MAD1L1, TRERF1, HCN4, BAMBI, RHOH, CLEC16A, NAPB, GCSAML, ASCC2, CD2, SHCBP1L, SUMF1, TSC22D2, ASRGL1, ANKRD28, VNN1, PHF21A, TCN1, CP, CFAP20DC, NT5C3A, VPS26C, GSAP, REEP3, USP49, PTPDC1, CHST8, CHD9, CSNK1A1, GPALPP1, GALNT10, DLGAP3, ELOVL7, MAK, NARS2, INSL6, TET2, CCDC32, RHBDL2, PLEKHA6, MYO5A, CDR2, KCNH1, HMGB1, STXBP5L, BTBD9, PTPRC, EDEM3, ZZEF1, ZNRF1, TGFBR1, RAB11FIP3, PRG3, CACNA1B, ARRB1, TRPM7, SDHC, HDAC8, MPC2, FRY, CYTH3, CAB39, MTA3, S100A10, SENP6, LMOD3, ARHGAP17, HLCS, HIVEP3, FBXO28, MDFIC, SORBS1, SFXN2, NSMAF, DGKH, CAPRIN1, CAMKMT, GRM4, MTURN, NOVA2, ATP7A, DSC3, SEC63, PPP2R3A, GYPE, BRINP3, CGNL1, ALG6, EPB41, C1QTNF2, DAB1, C3, RMDN2, CDYL, SDCCAG8, DMXL1, LGALS8, TXNL1, FOXN3, BCAS3, CHD7, COL15A1, CDK17, CEP350, SAXO2, TBL1X, L1CAM, BDP1, WDFY2, DYNLT5, SLC22A23, DGKG, SLC12A6, MME, CRPPA, ILK, CDC42, CTSC, EXPH5, IQUB, KDM6A, MAP3K13, MRPL1, TRMT2B, INA, RAPGEF5, CACNG2, CREB3L2, HSD17B12, TRIO, CTPS1, USPL1, FAM20B, TM2D1, CLIC4, NEK7, DOP1A, DST, MTFR1L, CHD6, COG5, CHPT1, BCAT1, TMCC1, ADGRE1, EXTL3, ZFP91, MAPK9, GNE, CDK5RAP2, MEF2A, VKORC1L1, KPNA3, RNF43, TMEM117, GOLGB1, C6orf163, FAF1, CNNM2, TTN, HPCAL1, STX12, FAM133B, DYNLL1, FAM222B, BANP, LRRC27, KIF26B, INPP5D, PRDM1, SPPL2A, SLC71A1, SMYD3, FYB1, SLC5A11, LPIN2, ZRANB1, PTK2B, CTSS, OGFOD1, SCG2, MEGF11, CNOT6, MAP1B, CLASP1, TESPA1, SLC25A17, GPR161, CHURC1-FNTB, PER3, LPCAT3, DPP6, ST3GAL2, STIM2, MEIS2, LHFPL2, ALOX5, TNIK, GEMIN5, TMEM178B, YES1, SEPHS1, TRIP4, FNBP1, TRIM38, CTNND1, RNF216, MARK3, SRRM4, BMP2K, ATP2A2, CEP152, SLC7A8, ATF7IP, TRIP12, KALRN, RRP15, GUCY1A1, CELF2, KAT2B, ACER3, PIMREG, GRIK3, CCDC92, ERMAP, QTMAN, LASP1NB, ZNF311, RBFOX1, SHCBP1, CATSPERT, CENPC, ZNF385B, SYT1, DENND6A, CEP128, NAPEPLD, CACNA1H, SKAP2, PTP4A2, FBXW8, DNAH14, PPP1R12A, OSBPL9, PIBF1, ABI1, SMIM2, TXNL4A, MINDY3, AP3B1, SSR1, KLHL5, EREG, RPS6KC1, PRKCA, LRRC7, TEKTL1, LTBP1, MDN1, COPG2, CRADD, PPP1R21, PDRG1, AKR1C1, RELN, ALOX12, GRM8, SLC36A1, CYSLTR2, ZNF322, NSL1, TANC2, POP1, SWT1, UTRN, SPTBN1, EYS, KAT7, NAV2, NFIA, PLS1, NLRP5, POLD3, HELZ, EPB41L5, CLTC, PLAGL1, ABCA10, PPP1R16B, PSMD14, FADS2, UIMC1, ACAP2, EXOC6B, DDC, REPS1, SMCO1, ABCC5, P2RY14, MAN2A1, NEDD4L, KMT2C, ELF1, GSTCD, DCBLD2, TIMM23B, STK17B, FCF1, DNAJC25-GNG10, ARHGAP21, TMEM116, HS3ST3B1, CRYBG3, IRF2BP2, SCGN, RIMS4, SHISA9, MRTFA, KANSL1, PIK3AP1, RTN4, MTERF2, ABL1, ECPAS, GJA10, FOXP1, CNOT10, ERMN, FAM184A, PITPNB, AMZ2, CSPP1, FIG4, COL4A2, ZCCHC7, EIF2AK3, IMMP2L, GABRG2, SPTBN2, NR6A1, SLC23A2, SPRED2, CACNA2D3, EIF2B3, CPOX, PRDM11, SRSF10, RAB30, MYO7B, SLAMF6, TAX1BP1, CYFIP2, ALS2, LMBRD1, TMOD3, HECW1, SH3RF1, XRCC5, TMEM273, STRIP2, PPP1R12B, FBN1, SOX30, ADGRG6, DNAJC25, RNF111, PTPRA, WDR70, ADARB2, STXBP6, MTMR10, VAMP7, MED12L, F5, NOTCH2, HARBI1, SLC29A3, STK4, TP53BP2, SLC5A5, DCUN1D3, CTNNA2, CYP3A43, KLHL15, PAPSS1, ADD2, RAB2A, YAE1, RREB1, PIK3CB, YAF2, PI4KA, ADAM19, UNC5A, RERE, LRRC8C, TBK1, USP32, PCNX1, FLT1, RGS6, ANKS1B, RANBP9, CNIH1, SCAF4, PLXNA2, HSF2, FNIP2, RGS17, PLA2G4A, TLE4, ANO6, HTT, IKZF2, REEP1, FRS2, NEK1, SYCP2L, RSRC1, MYO16, AQR, BIRC6, GNPTAB, BAIAP2L1, HIGD1A, PHACTR1, ACVR1, PCMT1, SYT2, FAM168A, PI4K2A, TMEM140, RAB27A, ITFG1, CPED1, RFT1, MRAP2, APBA2, CAT, RORA, FLT3, MCM9, TTC17, CHRNB2, MAPK14, TFDP2, MAGI3, NENF, CABCOCO1, SETX, MRPS27, VPS50, FNDC1, GIPC2, MAST2, TMEM245, S100A8, HSPA14, ZNF521, HIBADH, AGO3, PCSK5, APC, CR1, COPS5, LRRFIP1, LHFPL3, ASIC2, ZBTB16, PLEKHA8, DGKZ, SGMS1, CNST, DPF3, ST8SIA6, RLF, NMT1, SLC25A40, SPTY2D1, PPHLN1, STX3, FER, OPN3, ADCY9, CFAP61, FAM237A, MGST2, VWA5A, NUP62CL, ABCB11, TATDN3, GOLGA6L9, PARL, RAB32, RESP18, LMBRD2, DCTN6, OPA1, RAB10, SLC27A6, TMLHE, GLRA1, SH3KBP1, MCU, CCDC150, NT5C2, ROBO2, RMDN1, LCLAT1, EXD3, CHST11, SLC12A8, STAU1, GULP1, USP44, PITPNM2, MAPKBP1, RHOBTB1, HACL1, GAB2, SERPIND1, CDC42SE2, LYZL6, ATG10, DNAAF10, EML4, PLXNA4, SLC9A9, ZFYVE9, BIN2, CTIF, SPTAN1, IDE, C2orf80, ZNF407, RUNX2, TBC1D23, PAIP2B, MGAT5B, PTPRN2, CEACAM3, FBXO42, EEF2K, BKGD, RBM26, MGA, BORCS5, SNAP25, BCL2L13, NCOA1, ARL17B, CDCA7L, MED13L, DNAJC1, NCALD, CACNG7, UROS, ORC5, PUM1, PCED1B, RARS2, MAGI2, TLCD4, HECW2, POLK, ITLN2, CTTNBP2, SP100, CD34, MPPE1, BTC, CUBN, ANKMY2, AP5M1, SKAP1, TMPRSS11F, SORCS1, TRIT1, PLCE1, ARHGAP18, FBLIM1, TMEFF2, RAD51B, UPP2, APPL1, CCDC148, FAM171A1, PHACTR2, ITPR1, CYP4F22, ZSCAN31, CLCN3, GABRG1, IFT80, RNF144A, ADAR, CRB1, LHFPL6, NRXN3, THRB, SLC35D4, CADM3, MAP2K5, RASSF3, ANXA4, GALNTL6, RHBDD1, CDKAL1, ANKFY1, VAPA, CASP8AP2, TRIM13, CASK, ATL2, RSPO2, FARP2, RSAD2, RTBDN, RCAN1, BNIP3L, CNTNAP2, CAPZA1, FRYL, LINGO1, COLGALT2, CCDC60, ARHGEF33, EHBP1, ACAD11, TMEM9B, DNAJC6, LRP6, ATPAF2, UBR3, TP53BP1, CEP85L, MBD5, CR1L, ABCA6, BICD1, KCNAB1, MACO1, SRPK2, CUX2, BCL2L11, ARG2, FBXW2, KLRF2, EXOC2, TPP2, RAD17, SMAP2, JMJD1C, MYO18B, STK26, PIGB, NOTCH2NLA, TPCN1, ZC3H7A, BACH2, IARS2, MEST, PPIL6, ACTR3C, KAT6B, RNF121, PDZK1, INVS, SV2B, TNRC6B, ANKDD1B, GTF2IRD1, TMEM135, TNFAIP8, MYNN, VCL, LEMD3, MINDY2, HADH, BMPR1A, SAMD3, SLC12A5, CARF, USP3, VRK2, RNF130, PRMT3, EVI5, RAB33A, GLCCI1, PSMD1, ZNF644, IL23R, FBXL20, ELL2, KCNT2, PMP22, DYNC2I1, MAP2K4, NFE2L3, KIF2A, PPARD, STK31, HEPHL1, DIAPH3, RPS6KA2, SLC66A2, ATF6, PEX7, PDE11A, CLCC1, TCEAL8, CLCN5, SLC30A5, EEIG2, DIAPH2, FOXO3, EFHC2, SIRAL2, KLF12, HTR6, HIPK2, RUNX1, CAPS2, PRSS23, PPP3CA, TAOK3, ZNF169, SLC33A1, DNAI4, SLC2A2, TNFSF10, TNRC6C, MLLT10, TBPL1, USP6NL, C11orf65, RSU1, BCKDHB, FARS2, LSM14A, FAM219A, MPZL3, SHANK2, TMOD1, VWA3B, FUT8, CYREN, CLCN4, WDR64, BTN2A1, ST6GAL1, CYSTM1, CAMTA1, RAB8B, LAMB4, MMS22L, VRK3, IPO9, FBXW7, SBF2, AFG1L, CD84, WDR25, FOXJ3, ITGA8, ANKRD55, EPB41L4A, PPP2R2B, PPFIBP1, ANKRD34C, FAM13A, DGCR2, RNF24, TBC1D4, FKBP5, CENPP, TET3, PPM1H, PDIK1L, SLC26A5, FBXO10, CDC40, GRIA3, IL33R, TMEM164, TBC1D15, PNPLA8, RAB20, FAM53B, PLEKHA3, MYH10, PKIG, CPNE4, ANGPT1, SVOP, AK8, RNGTT, DOP1B, NOMO1, TBC1D1, CRACR2A, NALF1, DAB2IP, PLEK, KCND2, USP2, PDE8A, MTMR2, IRS1, DCAF10, ADORA2B, CCDC34, SLAMF1, IDO2, MTHFS, HEATR1, CEP63, DHRS9, CPPED1, ARHGAP12, GPC5, RPS10-NUDT3, STX18, GRB10, SLC7A14, ICA1, OSBPL11, TMEM161B, KIAA0040, ADCK1, FGD4, FBXL13, IFRD1, LIMS1, CCDC83, RCOR1, ASAH1, TRIM6, TRPS1, AMPH, AUNIP, MS4A13, GRM1, PHC3, FBXW11, ITGB7, SPTA1, MYO3B, MND1, SERINC5, CEPT1, ARL15, RBPJ, RNF11, LGR4, FNDC3A, PDE4C, CKAP5, NHEJ1, SORT1, STXBP4, AGMO, NPPA, GIN1, ANGPT2, ACSS2, MTMR3, GSK3B, MSI2, MAML3, ARHGEF37, USP33, NRSN1, ZFAND3, NME7, CSNK1G1, PSMA1, TRAK2, RBBP6, MYB, COL25A1, FER1L6, NFX1, TPM4, SSH1, ZNF273, TIMELESS, CYP3A7-CYP3A51P, SHISA7, MFHAS1, USP34, NDUFB5, SRRM1, DYM, CAPZA2, ZEB1, ENTPD1, ABL2, SUB1, PCNX2, TEC, KIAA0319L, XK, IL5RA, TPH2, HBD, NOMO3, FAM117A, DNAI2, PARD3, ZEB2, TDP1, NCOA3, CD46, XRN2, TPM3, EIF3M, GSG1L, ARHGAP5, SLC7A11, SEMA6A, SGK1, SPATS2, ZC3H8, MTF2, GPAT3, MTSS1, NSUN3, PDCD10, SLC39A8, OAZ2, EPHA10, SLC38A1, PTGR2, ADCY10, CPQ, LYN, NEK5, ADD1, HS3ST4, PRR5L, MBOAT1, CYP3A7, TMEM131, HTR4, TMEM120B, AKAP19, SPTBN4, DAPK1, XPO6, NF1, GYPA, KIF13B, AVL9, KIRREL3, VPS8, CIITA, UNC5C, NLK, RBM4, E2F3, ERC1, ADGRL3, SND1, FRK, RSBN1L, DENND4A, RPAP2, CFDP1, GALNT1, MOB3B, STAM, UBE2V1, KIDINS220, RNF8, KIF3B, CACNA1A, NSF, HHAT, GFM1, TAFA1, NIPBL, SLC6A5, CRISP3, FCGR1A, COPZ1, PSTPIP2, SETD5, SLC27A2, NCKAP1L, USP25, HPS3, SUCNR1, MAP4, ATP2B1, PRKAR2B, CEP44, H2BC18, RIPOR2, RNF125, PHF20, F11R, SRPK1, GAS2, LRRC28, TBX19, CREBBP, TTC27, SNX25, AKNAD1, EXOC4, ZNF714, ERI1, NRCAM, TIMM23, CELF5, RABGAP1L, KLHL14, NVL, PDLIM5, ERICH3, SERPINB6, MTHFR, ATP8B1, LRCH1, ARHGEF6, ELMOD2, TMEM244, CCDC33, FAM47E-STBD1, RCSD1, EIF3J, REV1, MTM1, SPMIP2, ERN1, TMEM248, L3MBTL3, KIAA1958, AIDA, CLMN, SV2C, STXBP3, C11orf87, N4BP2L2, TRAF1, RHOQ, RUNDC3B, AP1B1, ACVR1B, CYTIP, GPATCH2L, SIAE, UBR5, FOXO1, PKHD1, C6orf52, STAG1, NADK2, PLOD2, MITF, SLC37A3, CR2, ERBIN, PLPP4, HSDL2, CUX1, EIF4G3, TMEM154, BCAR3, PRKN, GNS, SYT14, MCF2L2, TOP1, RB1CC1, PIGR, YWHAE, ARK2N, MEIS1, NPC1, FAM241A, ZMYM4, MAPK1, ASCC1, GLG1, MBNL2, FAM78B, FNIP1, PLAAT3, ARHGEF12, USP54, ZNF507, DYRK1A, TBC1D30, BMPR2, UBE2H, CLOCK, HMCN1, IGSF21, AREL1, TSHR, PRKCB, UBR4, SIK2, XPR1, ZNF652, PLB1, ETFA, DTNBP1, NCOA7, CACNA2D2, PLEKHH2, HEPACAM2, TMEM236, FAR1, MROH8, EWSR1, SCFD2, CDH13, PLCB1, ATP8A2, CTNNBL1, GNAQ, SMURF1, JARID2, SLC2A12, ZFAND6, TGFBR2, PEDS1-UBE2V1, LSAMP, PPME1, CDCP1, STK3, ASAP1, FRMPD3, COMMD1, GABPB1, ATXN7, ITPKB, DHX29, PROX1, FNTB, NFASC, SPIDR, IMMT, NUP42, SAMD15, ST20-MTHFS, TBCA, MKLN1, NIPSNAP3B, CCDC90B, PBX1, DNAH8, SLC25A24, GAB3, ADK, PIK3R3, CYTH1, TPMT, TOX2, DIAPH1, MAPRE3, FAM13B, CEP89, SLC4A8, AMMECR1, PBK, IQSEC3, GCNT2, PATL1, PIP5K1B, DAPP1, ANK3, LZTFL1, ARMH4, HIPK3, CAP1, CNR2, SHOC1, PDE4DIP, TYW1, ALK, TANC1, ENOX2, TTLL5, GLB1L2, MYH9, CDK8, DNAJC16, BSPRY, SMAD3, CERT1, SMAD2, CASP10, STMP1, CDH23, MSH4, PDE3B, FNBP1L, CCNT1, GFOD1, DNAH5, NBAS, CEP295, GNA12, ACKR2, KCNK1, FAR2, XRCC4, CRTC3, FBXO36, SRBD1, COQ10B, RIMS3, INPP5B, ATG5, DPYD, BZW2, ADGRV1, LGMN, CCDC81, SLC17A2, BLVRA, ACACA, LHFPL4, AGAP1, UBA5, ZFYVE28, CCM2, SLC39A10, SCMH1, PTK2, SLC41A3, XRN1, KSR1, FSIP1, PTH2R, SESN3, RSBN1, ATP9B, CHRNA6, ZNF608, NDUFS4, YPEL1, SLC6A3, IBTK, EGR4, GLO1, HDGFL3, HK2, MDGA1, PDSS2, DNAH9, DCC, SSX2IP, CISD2, IL1R1, HDC, IGF2R, PBRM1, FN1, OTUD7B, GALNT7, TMEM178A, TRHDE, BBS7, RNASET2, VPS13B, STON2, STARD3NL, WSCD2, MACC1, SUPT20H, GPR160, USP48, LYRM7, EPS15, POU2F1, ENDOD1, ARL17A, SLC30A7, TXNRD1, ZFPM2, TLCD4-RWDD3, MEGF10, BAG4, MYO5B, PPFIA1, DACH1, WASHC3, SLC7A6, ZC3HAV1, RAB11A, GNPDA1, C9orf153, DIPK2B, EZH2, TCAF2, WRN, C2orf66, MEF2C, DCHS2, ADGRB3, SRP19, SFI1, CUL1, PLXNC1, TCF4, FBLN2, COL22A1, AHI1, MCPH1, DUSP10, LAPTM4A, MAP3K8, CRHR2, KIAA0232, ABTB2, RAPGEF4, AP3B2, UBAC1, METTL9, MYO1D, PIGL, IKZF3, LRCH3, IL20RA, ARMC8, RNF217, HYDIN, SHLD1, DAP3, FBXO38, TEX2, YTHDC1, CCDC18, TCF7L2, NCOA2, KCTD20, TUBA1C, CREG1, CA8, NBPF9, ZNF695, SSH2, C2CD2, HBS1L, TMEM39B, PHLPP1, PPP3CB, RAMP1, SPIRE1, WDR20, SLC8A2, UNC80, SYNRG, GXYLT1, VSTM5, SVEP1, SH3BGRL2, MAP6, FANCC, PTPRN, GPATCH11, MTREX, NPL, PLPP3, STK39, LEPR, CD44, REEP5, HPSE2, SRRM3, SYT7, FAM24B, STXBP1, BFSP2, VPS36, FBXL14, VEZT, ZDHHC14, CA10, ZNRF2, CA13, ENTPD7, BLTP3B, EMC3, GBP2, PGLYRP4, LMTK2, SIGLEC9, GPCPD1, VGLL4, CSMD1, FBXO32, UNC13A, TXNDC12, WAC, DENND1A, BDNF, ITCH, ARV1, RGS3, IRAG1, SRSF4, PKIB, STEAP1B, AMBRA1, PCGF5, BRD8, RAB21, MUC17, AK4, TGM2, UQCC1, MTPN, CORO1C, SLC6A6, XKR6, SNX9, PEAK1, EFCAB12, IL1RAP, TMEM217, GSR, SIL1, MAX, FGD6, B3GNT5, MAP3K7CL, MAST4, SUPT3H, RAI14, UVRAG, IQCK, SCP2, ANKRD45, TNKS2, RNF2, NPAS4, LRRC8D, LRRC8B, GYPB, ITGB8, NOXRED1, BTRC, FNDC3B, GRIA1, FCHSD2, KIF13A, MAN1C1, ART3, AGPAT4, ITGB1, CATSPER3, CASP1, TMEM62, ABO, SPAG6, STAM2, MFSD6, AKAP6, MAN1A1, ARHGAP15, NBEAL1, TJP2, RGL1, S100Z, CNOT4, ATAD2B, ARF4, ANKRD44, UNC79, XYLT1, NIM1K, MTMR4, P2RY8, IFNAR1, NIBAN1, DAAM1, TTC28, PATJ, CLGN, FAM24A, STK35, PTGER3, XPO1, ANO4, ADSS2, STON1-GTF2A1L, CDC42BPA, ANGPT4, PLCL1, IPCEF1, MRC1, HHATL, NPTXR, ATG14, SNRNP48, AFG2A, GARNL3
